Gene lists read by software from the paper's tables and supplementary files (Rummagene). Names were converted to human gene symbols, whatever the organism studied; row order is not kept.

Genes (1026): A2M AADAC AADACL3 ABCC1 ABCC8 ABCD1 ABCG1 ABHD4 ABI1 ABL1 ABTB2 ACACA ACO1 ACSL3 ACTA2 ACTL6A ACTL7A ACTRT1 ACVR1 ACVR2A ADAMTS10 ADAMTS16 ADAP1 ADARB1 ADCY5 ADIPOR1 ADSS2 AGPAT3 AGR2 AIF1 AK3 AKIRIN1 AKR7A2 ALAS1 ALDH1L1 ALG10 ALOX12 AMELX AMMECR1 AMPD1 ANGPT1 ANGPTL1 ANKRD18A ANO1 ANO3 ANXA1 AOC2 AP1B1 AP1G1 AP1M1 AP2A1 AP3B1 AP3M1 AP3S1 APCS APH1A AQP12A ARAF ARFGAP2 ARFGEF1 ARFIP1 ARG1 ARHGAP10 ARHGAP35 ARHGEF3 ARHGEF6 ARID1A ARL8A ARNT ARPC1A ARPC5 ARPP19 ASAP1 ASB14 ASF1A ASIC1 ATF2 ATG4A ATP13A4 ATP2C1 ATP5MG ATP6V0D1 ATP6V1B1 ATP6V1C1 ATP6V1E1 ATP8A1 ATP8B1 ATP9A ATRN ATXN3 AVIL AVP B4GALT2 B4GALT6 BARHL2 BCAT2 BCL11B BECN2 BEST4 BEX2 BHMT2 BICD2 BIRC3 BMP4 BMP8B BOD1L2 BRD3 BRSK2 BRWD3 BTBD1 BTBD10 BTBD6 BTF3L4 BTG2 BTN2A2 BTNL8 BTRC BZW2 C1GALT1C1L C1QTNF9B C2CD4B CA11 CAB39L CABP5 CABP7 CACNA2D2 CACNA2D4 CACNG7 CADPS2 CALB2 CALCRL CAMK2N2 CAND2 CANX CAP2 CAPNS2 CAPZA2 CARHSP1 CASP5 CASQ2 CAV3 CBR3 CCDC74B CCNL2 CCNYL1 CCT6B CD151 CD200R1L CD209 CDC42BPB CDC50B CDH1 CDH2 CDK11B CDK15 CDK2AP2 CDK6 CDKN2B CDNF CDRT15L2 CDS2 CEACAM4 CELF2 CEPT1 CERS3 CERS6 CETN2 CHD2 CHI3L2 CHIC2 CHML CHMP1B CHP2 CHPF2 CHRFAM7A CHRM4 CHRNA10 CHRNA5 CHRNB2 CHSY3 CHUK CIB3 CILK1 CKS2 CLASP2 CLCA4 CLCNKB CLDN8 CLEC4C CLTB CLTCL1 CLVS2 CNBP CNNM4 CNOT6L CNOT8 COL4A6 COPG2 COPZ2 COQ10B CORO2B COX6A2 COX7B2 COXFA4L2 CPEB4 CPLX2 CPLX4 CRABP2 CREBBP CRISP3 CRKL CRY2 CRYBB3 CSAD CSGALNACT2 CSTB CSTF2T CTNNB1 CTPS2 CTXN3 CUL4B CXCL6 CXCR2 CYFIP2 CYP11B2 CYP26C1 CYP4Z1 CYRIB DAAM2 DCC DDI2 DDR2 DDTL DDX17 DDX21 DDX39B DDX3Y DDX43 DDX60L DEFB131B DEGS2 DENND5B DENND6B DERL3 DGKH DGKZ DHFR2 DHRS4L2 DIRAS2 DLX6 DMWD DMXL2 DNAH17 DNAH7 DNAJC5B DNASE1L2 DOC2B DOCK4 DPP4 DPP9 DPY19L2 DRD5 DSCAML1 DST DTNB DTX4 DUOX2 DUSP21 DYNC1I2 DYNC1LI2 DYNLL2 DYNLRB2 DYNLT3 DYRK1B DYRK3 DYSF E2F5 EAF2 EDDM3B EEF1A2 EEIG2 EFHD2 EFNB2 EFR3B EIF1B EIF4E1B ELANE ELAPOR2 ELMO2 ELOVL1 ELOVL5 EML6 EMX2 ENC1 ENOX2 ENTPD7 EOLA2 EPC2 ERC2 ERLIN2 ERO1B ESRP2 ESRRG ETNPPL ETS2 EVI5L EXOC6B EZH2 F11 FAHD2B FAM120C FAM133B FAM168B FAM209B FAM24B FAM47B FAM50B FAM76B FAM78B FAM9C FAR2 FARP2 FAT3 FBP2 FBXL20 FBXO17 FBXO25 FBXW10B FCGR3B FCN2 FEM1C FES FEZF2 FHIP2B FKBP9 FLVCR2 FN3KRP FNDC3B FOLH1 FOXR2 FRAT2 FRMD5 FRYL FSCN2 FSD1L FSTL5 FUCA2 FURIN FUT2 FZD6 G3BP2 GABPB2 GAD2 GALNT1 GALNT10 GALNT6 GALR3 GAPDHS GATA3 GCA GCOM1 GDF11 GDI2 GFOD2 GFPT2 GIT2 GLB1L GLB1L3 GLS2 GLUD2 GMFG GMPR2 GNA13 GNPDA2 GOLGA7B GOLPH3L GOLT1B GPAT4 GPC6 GPD1L GPR21 GPSM2 GPX2 GREB1L GREM2 GRHL2 GRID2 GRIK5 GRIN2B GRIP2 GRK3 GRM1 GRM3 GSK3B GSN GSPT2 GSTO2 GXYLT2 GYS2 H2AZ1 HACD2 HAND2 HARS2 HCRTR2 HEATR5B HECW2 HEXB HEY2 HIGD1C HMGCLL1 HMGCS2 HMGN4 HNF4G HNRNPD HNRNPLL HNRNPR HOOK3 HOXA5 HOXA6 HOXA7 HPR HPRT1 HS6ST3 HSD17B13 HSD3B2 HSP90AB1 HSPA12B HTN3 HTR1D HTR1F HYCC2 IDH2 IDI2 IFFO2 IFIT3 IGFL3 IL1RAPL2 IL36G IMPDH2 INSIG2 INTS6L IPO5 IPO8 ISL2 ITGB5 ITIH3 ITLN2 ITSN2 JAG2 JRKL KAT2B KATNAL1 KBTBD7 KCNB2 KCNH5 KCNJ10 KCNJ11 KCNK13 KCNK9 KCNS3 KCNT2 KCTD15 KCTD2 KCTD3 KDM5D KDM6A KHDRBS3 KIF13B KIF21B KIF3C KIF4B KLF7 KLHL13 KLHL2 L3MBTL2 LANCL2 LARGE2 LARP1B LCE3E LDB2 LDLRAD4 LEFTY2 LGI2 LGR6 LHFPL6 LHX1 LHX2 LHX4 LHX8 LIN28B LLGL2 LMAN2L LMBR1L LMNB2 LMO3 LMX1B LRBA LRIG3 LRP1B LRP6 LRRN3 LRRTM4 LTF LYPLA2 LYZL2 MAB21L2 MAGOHB MAGT1 MAN2A2 MANEAL MAOB MAP2K2 MAP3K13 MAP3K15 MAP3K3 MAPK3 MAPK8IP3 MAPKAPK3 MAPRE3 MAT2A MBOAT2 MDGA2 MED12L MED13L MEGF11 METTL2B MFN2 MGAM MGAT4B MICB MID2 MKNK2 MLLT3 MMD2 MMEL1 MOAP1 MOGAT2 MORF4L2 MPP2 MPP3 MPPED2 MPST MRFAP1L1 MSC MSI2 MSX2 MTHFD1L MTHFD2L MTNR1B MTSS2 MX2 MYO1B MYO1C MYO1D MYO1F MYO7B MZT2B NAA11 NAA16 NABP2 NAP1L4 NAPB NAT2 NAV3 NBPF3 NCK2 NCKAP1L NDEL1 NECAP2 NEK7 NELL2 NETO2 NHLH2 NIPAL1 NIPSNAP2 NIPSNAP3B NKAPL NKIRAS2 NLN NLRP7 NMT2 NOL4L NONO NOVA2 NPBWR2 NPR2 NPTX2 NR1H3 NR2C2 NR5A2 NRBP2 NSG2 NT5C NT5DC3 NTN3 NTNG2 NUCB2 NUMBL NXPH2 NXT2 OBP2B OCM2 OGDHL OSBP2 OSBPL11 OSBPL8 OTUD7B OXCT2 OXSR1 P2RY4 P4HA2 PACS2 PAFAH1B3 PAIP2B PAPSS2 PARVB PAX7 PCK2 PCMTD2 PCYT1B PDCL3 PDE1B PDE6H PDE7B PDE8B PDHA2 PDS5B PF4V1 PFN2 PGK2 PGLYRP4 PGM1 PGM2L1 PHKA2 PHKG2 PHOX2B PHTF2 PHYHIPL PI15 PIK3CD PILRB PIP4P1 PITPNB PKM PKNOX2 PLA2G2E PLAAT2 PLAGL2 PLCB3 PLCL2 PLPP5 PLPPR5 PMM2 PMPCB PNPLA7 POGLUT3 POM121C PPA2 PPIP5K2 PPM1B PPP1R14C PPP2CB PPP2R1B PPP3R2 PRELID3B PREX2 PRICKLE2 PRKAA2 PRKAB2 PRKAR1B PRKAR2B PRKCD PRKCH PRKCI PRMT8 PROKR2 PRPF40B PRPSAP2 PRRX2 PRSS41 PSEN2 PSKH2 PSMA8 PSMB10 PSMB5 PSMB6 PTGS2 PTPN1 PTPN11 PTPN14 PTPN4 PTPRE PUM2 PURB PXDNL PYCR2 RAB22A RAB26 RAB27B RAB33B RAB39B RABL2B RAD23B RALB RALGPS2 RALYL RANBP10 RANBP17 RAPGEF6 RASA3 RASD2 RASGRF2 RASL10B RASSF4 RBBP7 RBM38 RBPMS2 RCAN3 RCBTB2 RDH12 REEP6 REG1B RFX3 RGS19 RGS7 RHBDF2 RHBDL3 RHD RHEBL1 RHOBTB2 RHOT2 RIMKLB RING1 RIT2 RLN2 RMND5B RNASE3 RNF113B RNF121 RNF144B RNF20 RNF38 ROCK2 ROPN1B ROR2 RPEL1 RPL10L RPL22L1 RPL26L1 RPL3 RPL39L RPRD1B RPRML RPS27L RPS6KA5 RPS6KB2 RRAGB RRAGD RRM2B RTP2 RUNDC3B SAFB2 SALL3 SAMD4B SAMD9L SAP30L SAR1B SATB2 SBF2 SCAMP5 SCD5 SCGB1C2 SCGB2A2 SCX SDCBP2 SDF2L1 SDK2 SDSL SEC11C SEC14L5 SEC23B SEC24B SEC24D SEC61A2 SEMA3F SEMA5B SEMG2 SEPHS2 SEPTIN3 SERP2 SETSIP SFMBT2 SFRP5 SFT2D2 SFTPA2 SGMS2 SGSM2 SGTB SH3BGRL2 SH3GLB2 SHMT2 SHOX2 SIAH2 SIDT2 SIGLEC11 SIPA1L2 SIX6 SLC11A2 SLC16A1 SLC16A3 SLC18A2 SLC1A5 SLC20A2 SLC22A1 SLC22A12 SLC22A5 SLC23A2 SLC24A4 SLC25A13 SLC25A14 SLC25A15 SLC25A18 SLC25A28 SLC25A36 SLC25A52 SLC27A1 SLC27A2 SLC28A2 SLC2A7 SLC35D2 SLC35E2B SLC37A2 SLC41A2 SLC43A2 SLC52A2 SLC5A8 SLC6A17 SLC6A19 SLC6A3 SLC7A7 SLC9A4 SLC9B2 SLFN12L SMARCA1 SMARCA4 SMARCC2 SMOC2 SMURF2 SNAP25 SNCB SNRPA SNRPB SNX1 SNX12 SORCS3 SOS2 SOX1 SOX14 SOX6 SP9 SPAG11B SPOCK3 SPOPL SPRED2 SPRR1B SPRR2B SPRY2 SPTAN1 SPTLC3 SRGAP2C SRSF9 SSTR4 ST7L ST8SIA4 STAG2 STAM2 STAMBPL1 STAT5B STEAP1B STEAP3 STK3 STOML3 STRIP2 STX10 STX12 STXBP2 STXBP5L SULF2 SUV39H2 SYK SYNGR3 SYP SYT4 TACR3 TAF1L TAF9B TANC2 TAOK3 TAS2R40 TBC1D22B TBC1D8B TBPL2 TBX18 TBX3 TBX5 TCAF2 TGFB3 TGIF2LY THRB TIAL1 TIMM17B TIMM23B TIPE2 TLK2 TLN2 TLR6 TMED1 TMED3 TMED4 TMEM120B TMEM184B TMEM185B TMEM39B TMEM50B TMEM63B TMEM9B TMT1B TNKS2 TNPO2 TOB2 TOM1L2 TOMM40L TOP1MT TOP2B TOR1B TP73 TPST2 TPTE2 TRA2B TRABD2B TRAPPC3L TRAPPC6B TRIB2 TRIM3 TRIM63 TRIM9 TRPC5 TRPM3 TRPM7 TRPV6 TSPAN31 TSPAN4 TSPAN7 TSSK2 TTC21B TUBG2 TWF2 TYW1B UAP1L1 UBALD2 UBE2B UBTD2 UCHL3 UCK2 UGGT2 UGT3A2 UHRF2 ULK2 UNC119B UNC13B UNC45B UPP2 UQCRHL USP12 USP13 USP15 USP20 USP32 USP44 USP9Y UTP14C VANGL2 VAPB VASH2 VAV3 VPS26B VPS4B WASHC2C WDFY2 WDR5B WFIKKN2 WIPI2 WNT10B WNT2B WNT3A WNT5B WNT7B WNT8B WNT9B XCL2 YBX3 YIPF7 YY2 ZBED11 ZC3H12C ZCCHC12 ZDHHC7 ZFAND6 ZFHX4 ZFP69B ZMIZ2 ZNF143 ZNF146 ZNF175 ZNF181 ZNF24 ZNF280B ZNF300 ZNF324B ZNF385D ZNF419 ZNF423 ZNF503 ZNF552 ZNF562 ZYG11B
Column: NIHMS1737332-supplement-2.xlsx-Table_S1-Unnamed_5; NIHMS1737332-supplement-5.xlsx-Table_S4-Unnamed_1
Caption: included as a control. This “paired guide RNAs for paralog GI mapping (pgPEN)” library (**Table S1**)

Genes (1029): AADACL2 AADACL4 ABCC3 ABCC9 ABCD2 ABCG4 ABHD5 ABI2 ABL2 ABTB3 ACACB ACSL4 ACTG2 ACTL6B ACTL7B ACTRT2 ACVR2B ACVRL1 ADAMTS18 ADAMTS6 ADAP2 ADARB2 ADCY6 ADIPOR2 ADSS1 AGPAT4 AGR3 AIF1L AK4 AKIRIN2 AKR7A3 ALAS2 ALDH1L2 ALG10B ALG1L2 ALOX15 AMELY AMMECR1L AMPD3 ANGPT2 ANGPTL2 ANKRD18B ANO2 ANO4 ANXA2 AOC3 AP1G2 AP1M2 AP2A2 AP2B1 AP3B2 AP3M2 AP3S2 APH1B AQP12B ARFGAP3 ARFGEF2 ARFIP2 ARG2 ARHGAP26 ARHGAP5 ARHGEF7 ARID1B ARL8B ARNT2 ARPC1B ARPC5L ASAP2 ASB15 ASF1B ASIC2 ATF7 ATG4B ATP13A5 ATP2C2 ATP5MGL ATP6V0D2 ATP6V1B2 ATP6V1C2 ATP6V1E2 ATP8A2 ATP8B4 ATP9B ATRNL1 ATXN3L B4GALT1 B4GALT5 BARHL1 BCAT1 BCL11A BECN1 BEST2 BEX1 BHMT BICD1 BIRC2 BMP2 BMP8A BOD1 BRD2 BRSK1 BTBD2 BTBD3 BTF3 BTG1 BTN2A1 BTNL3 BZW1 C1GALT1C1 C1QTNF9 C2CD4A CA10 CAB39 CABP2 CACNA2D1 CACNA2D3 CACNG5 CADPS CALB1 CALCR CALN1 CAMK2N1 CAND1 CAP1 CAPNS1 CAPZA1 CASP4 CASQ1 CAV1 CBR1 CCDC74A CCNL1 CCNY CCT6A CD200R1 CDC42BPA CDC50A CDH3 CDH4 CDK11A CDK14 CDK2AP1 CDK4 CDKN2A CDRT15 CDS1 CEACAM3 CELF1 CERS2 CERS5 CETN1 CHD1 CHI3L1 CHIC1 CHM CHMP1A CHP1 CHPF CHPT1 CHRM2 CHRNA7 CHRNA9 CHRNB3 CHRNB4 CHSY1 CIB2 CKS1B CLASP1 CLCA1 CLCNKA CLDN17 CLEC4M CLEC6A CLGN CLTA CLTC CLVS1 CNNM2 CNOT6 CNOT7 COL4A2 COPG1 COPZ1 COQ10A CORO2A COX6A1 COX7B COXFA4 CPEB3 CPLX1 CPLX3 CRABP1 CRISP2 CRK CRP CRY1 CRYBB2 CSDC2 CSGALNACT1 CSTA CSTF2 CTPS1 CTXN2 CUL4A CXCL5 CXCR1 CYFIP1 CYP11B1 CYP26B1 CYP4X1 CYRIA DAAM1 DDI1 DDR1 DDT DDX39A DDX3X DDX5 DDX50 DDX53 DDX60 DEFB131A DEGS1 DENND5A DENND6A DERL2 DGKD DGKI DHFR DHRS4 DIRAS1 DLX1 DMXL1 DNAH11 DNAH3 DNAJC5 DNASE1 DOC2A DOCK3 DPP8 DPY19L1 DRD1 DSCAM DTNA DTX1 DUOX1 DUSP18 DYNC1I1 DYNC1LI1 DYNLL1 DYNLRB1 DYNLT1 DYRK1A DYRK2 E2F4 EAF1 EDDM3A EEF1A1 EEIG1 EFHD1 EFNB1 EFR3A EIF1 EIF4E ELAPOR1 ELMO1 ELOVL2 ELOVL7 EML5 EMX1 ENOX1 ENSA ENTPD4 EOLA1 EP300 EPC1 ERC1 ERLIN1 ERO1A ESRP1 ESRRA ETS1 EVI5 EXOC6 EZH1 FAHD2A FAM120A FAM133A FAM168A FAM209A FAM24A FAM47A FAM50A FAM76A FAM78A FAM9B FAP FAR1 FARP1 FAT1 FBP1 FBXL2 FBXO27 FBXO32 FBXW10 FBXW11 FCGR1A FCGR3A FCN1 FEM1A FER FEZF1 FHIP2A FKBP10 FLVCR1 FN3K FNDC3A FOXR1 FRAT1 FRMD3 FRY FSCN1 FSD1 FSTL4 FUCA1 FUT1 FZD3 G3BP1 GABPB1 GAD1 GADL1 GALNT13 GALNT3 GALNTL6 GALR2 GAPDH GATA2 GDI1 GFOD1 GFPT1 GIT1 GLB1 GLB1L2 GLS GLUD1 GMFB GMPR GNA12 GNPDA1 GOLGA7 GOLPH3 GOLT1A GPAT3 GPC4 GPD1 GPR52 GPSM1 GPX1 GREB1 GREM1 GRHL1 GRID1 GRIK4 GRIN2A GRIP1 GRK2 GRM2 GRM5 GSK3A GSPT1 GSTO1 GXYLT1 GYS1 H2AZ2 HACD1 HAND1 HARS1 HCRTR1 HEATR5A HECW1 HEXA HEY1 HIGD1A HMGCL HMGCS1 HMGN2 HNF4A HNRNPAB HNRNPL HOOK1 HOXB5 HOXB6 HOXB7 HP HS6ST1 HSD17B11 HSD3B1 HSP90AA1 HSPA12A HTN1 HTR1B HTR1E HYCC1 IDH1 IDI1 IFFO1 IFIT2 IFT70A IGFL2 IKBKB IL1RAPL1 IL36A IMPDH1 INSIG1 INTS6 IPO7 IREB2 ISL1 ITGB3 ITIH1 ITLN1 ITSN1 JAG1 JUP KAT2A KATNA1 KBTBD6 KCNB1 KCNH1 KCNJ15 KCNJ8 KCNK12 KCNK3 KCNS2 KCNT1 KCTD1 KCTD20 KCTD5 KDM5C KHDRBS2 KIF13A KIF21A KIF3B KIF4A KLF6 KLHL25 KLHL3 KLHL9 KLKB1 LANCL1 LARGE1 LARP1 LCE3D LDB1 LEFTY1 LGI1 LGR5 LHFPL1 LHX3 LHX5 LHX6 LHX9 LIN28A LLGL1 LMAN2 LMBR1 LMNB1 LMO1 LMX1A LRIG2 LRP1 LRP5 LRRN1 LRRTM3 LYPLA1 LYZL1 MAB21L1 MACF1 MAGOH MAK MAN2A1 MANEA MANF MAOA MAP2K1 MAP3K12 MAP3K2 MAP3K5 MAPK1 MAPKAPK2 MAPRE1 MAT1A MBOAT1 MBTD1 MDGA1 MED12 MED13 MEGF10 METTL2A MFN1 MGAT4A MICA MID1 MKNK1 MLLT1 MMD MME MOGAT1 MORF4L1 MPP7 MPPED1 MRFAP1 MSI1 MSTN MSX1 MTHFD1 MTHFD2 MTNR1A MTSS1 MX1 MYO1A MYO1E MYO1G MYO1H MYO7A MYOF MYZAP MZT2A NAA10 NAA15 NAALAD2 NABP1 NAP1L1 NAPA NAT1 NAV2 NBEA NBPF15 NCK1 NCKAP1 NDE1 NECAP1 NEK6 NELL1 NEO1 NET1 NETO1 NHLH1 NIPA2 NIPSNAP1 NIPSNAP3A NKAP NKIRAS1 NLRP2 NMT1 NOL4 NOVA1 NPBWR1 NPR1 NPTX1 NR1H2 NR2C1 NR5A1 NRBP1 NSG1 NT5DC2 NT5M NTN1 NTNG1 NUCB1 NUMB NXPH1 NXT1 OBP2A OCM OGDH OSBP OSBPL10 OSBPL5 OTUD7A OXCT1 OXT P2RY2 P4HA1 PACS1 PAFAH1B2 PAIP2 PAPSS1 PARVA PAX3 PCK1 PCMTD1 PCSK4 PCYT1A PDCL2 PDE1A PDE6G PDE7A PDE8A PDHA1 PDS5A PF4 PFN1 PGK1 PGLYRP3 PGM2 PGM5 PHIP PHKA1 PHKG1 PHOX2A PHTF1 PHYHIP PHYKPL PIK3CB PILRA PIP4P2 PITPNA PKLR PKNOX1 PLA2G2A PLAAT3 PLAG1 PLCB1 PLCL1 PLPP4 PLPPR1 PMEPA1 PMM1 PNMA1 PNPLA6 POGLUT2 POM121 PPA1 PPIP5K1 PPM1A PPP1R14B PPP2CA PPP2R1A PPP3R1 PRELID3A PREX1 PRICKLE1 PRKAA1 PRKAB1 PRKAR1A PRKAR2A PRKCE PRKCQ PRKCZ PRMT1 PROKR1 PRPF40A PRPSAP1 PRRX1 PRSS21 PRTFDC1 PRTN3 PSEN1 PSKH1 PSMA7 PSMB7 PSMB8 PSMB9 PSPC1 PTGS1 PTPN2 PTPN21 PTPN3 PTPN6 PTPRA PUM1 PURA PXDN PYCR1 PZP R3HDML RAB27A RAB31 RAB33A RAB37 RAB39A RABL2A RAD23A RAF1 RALA RALGPS1 RALY RANBP6 RANBP9 RAPGEF2 RASA2 RASD1 RASGRF1 RASL10A RASSF2 RBBP4 RBM24 RBPMS RCAN2 RCBTB1 RDH11 REEP5 REG1A RFX2 RGS17 RGS6 RHBDF1 RHBDL1 RHCE RHEB RHOBTB1 RHOT1 RIMKLA RIT1 RLN1 RMND5A RNASE2 RNF113A RNF144A RNF175 RNF2 RNF40 RNF44 ROCK1 ROPN1 ROR1 RPE RPL10 RPL22 RPL26 RPL39 RPL3L RPRD1A RPRM RPS27 RPS6KA4 RPS6KB1 RRAGA RRAGC RRM2 RTP1 RUNDC3A SAFB SALL1 SAMD4A SAMD9 SAP30 SAR1A SATB1 SBF1 SCAMP4 SCD SCGB1C1 SCGB2A1 SCIN SDCBP SDF2 SDK1 SDS SEC11A SEC14L1 SEC23A SEC24A SEC24C SEC61A1 SEMA3C SEMA5A SEMG1 SEPHS1 SEPTIN12 SERP1 SET SFMBT1 SFRP1 SFT2D1 SFTPA1 SGMS1 SGSM1 SGTA SH3BGRL SH3GLB1 SHKBP1 SHMT1 SHOX SI SIAH1 SIDT1 SIGLEC10 SIPA1L1 SIX3 SLC11A1 SLC16A7 SLC16A8 SLC18A1 SLC1A4 SLC20A1 SLC22A11 SLC22A2 SLC22A4 SLC23A1 SLC24A3 SLC25A12 SLC25A2 SLC25A22 SLC25A30 SLC25A33 SLC25A37 SLC25A51 SLC27A4 SLC27A6 SLC28A1 SLC2A5 SLC35D1 SLC35E2B SLC37A1 SLC41A1 SLC43A1 SLC52A1 SLC5A12 SLC6A15 SLC6A18 SLC6A2 SLC7A6 SLC9A2 SLC9B1 SLFN12 SMARCA2 SMARCA5 SMARCC1 SMOC1 SMURF1 SNAP23 SNCA SNRPB2 SNRPN SNX2 SNX3 SORCS1 SOS1 SOX2 SOX21 SOX5 SP8 SPAG11A SPAG9 SPOCK1 SPOP SPRED1 SPRR1A SPRR2A SPRY1 SPTA1 SPTLC2 SRGAP2B SRI SRSF1 SSTR1 ST7 ST8SIA2 STAG1 STAM STAMBP STAT5A STEAP1 STEAP2 STK39 STK4 STOM STRIP1 STX6 STX7 STXBP1 STXBP5 SULF1 SUV39H1 SYNCRIP SYNGR1 SYNPR SYT11 TACR1 TAF1 TAF9 TANC1 TAOK1 TAS2R39 TBC1D22A TBC1D8 TBP TBX15 TBX2 TBX4 TCAF1 TCF15 TCF21 TF TGFB2 TGIF2LX THOP1 THRA TIA1 TIGD2 TIMM17A TIMM23 TIPE1 TLK1 TLN1 TLR1 TMED5 TMED7 TMED9 TMEM120A TMEM184A TMEM185A TMEM39A TMEM50A TMEM63A TMEM9 TMT1A TNKS TNPO1 TOB1 TOM1 TOMM40 TOP1 TOP2A TOR1A TP63 TPST1 TPTE TRA2A TRABD2A TRAPPC3 TRAPPC6A TRIB1 TRIM16 TRIM2 TRIM54 TRIM67 TRPC4 TRPM1 TRPM6 TRPV5 TSPAN11 TSPAN13 TSPAN6 TSPAN9 TSSK1B TST TTC21A TUBG1 TUSC3 TWF1 TYW1 UAP1 UBALD1 UBE2A UBTD1 UCHL1 UCK1 UGGT1 UGT3A1 UHRF1 ULK1 UNC119 UNC13A UNC45A UPP1 UQCRC1 UQCRH USP33 USP4 USP46 USP49 USP5 USP6 USP9X UTP14A UTY VANGL1 VAPA VASH1 VAV1 VIL1 VPS26A VPS4A WASHC2A WDFY1 WDR20 WDR5 WFIKKN1 WIPI1 WNT10A WNT2 WNT3 WNT5A WNT7A WNT8A WNT9A XCL1 XPO7 YBX1 YIPF5 YY1 ZAP70 ZBED8L ZC3H12B ZCCHC13 ZCCHC18 ZDHHC3 ZFAND5 ZFHX3 ZFP69 ZMIZ1 ZNF260 ZNF280A ZNF302 ZNF324 ZNF385B ZNF396 ZNF521 ZNF561 ZNF587B ZNF630 ZNF703 ZNF76 ZNF773 ZNF81 ZYG11A
Column: NIHMS1737332-supplement-2.xlsx-Table_S1-Unnamed_6; NIHMS1737332-supplement-5.xlsx-Table_S4-Unnamed_2
Caption: included as a control. This “paired guide RNAs for paralog GI mapping (pgPEN)” library (**Table S1**)

Genes (1027): A2M AADAC AADACL3 ABCC1 ABCC8 ABCD1 ABCG1 ABHD4 ABI1 ABL1 ABTB2 ACACA ACO1 ACSL3 ACTA2 ACTL6A ACTL7A ACTRT1 ACVR1 ACVR2A ADAMTS10 ADAMTS16 ADAP1 ADARB1 ADCY5 ADIPOR1 ADSS2 AGPAT3 AGR2 AIF1 AK3 AKIRIN1 AKR7A2 ALAS1 ALDH1L1 ALG10 ALOX12 AMELX AMMECR1 AMPD1 ANGPT1 ANGPTL1 ANKRD18A ANO1 ANO3 ANXA1 AOC2 AP1B1 AP1G1 AP1M1 AP2A1 AP3B1 AP3M1 AP3S1 APCS APH1A AQP12A ARAF ARFGAP2 ARFGEF1 ARFIP1 ARG1 ARHGAP10 ARHGAP35 ARHGEF3 ARHGEF6 ARID1A ARL8A ARNT ARPC1A ARPC5 ARPP19 ASAP1 ASB14 ASF1A ASIC1 ATF2 ATG4A ATP13A4 ATP2C1 ATP5MG ATP6V0D1 ATP6V1B1 ATP6V1C1 ATP6V1E1 ATP8A1 ATP8B1 ATP9A ATRN ATXN3 AVIL AVP B4GALT2 B4GALT6 BARHL2 BCAT2 BCL11B BECN2 BEST4 BEX2 BHMT2 BICD2 BIRC3 BMP4 BMP8B BOD1L2 BRD3 BRSK2 BRWD3 BTBD1 BTBD10 BTBD6 BTF3L4 BTG2 BTN2A2 BTNL8 BTRC BZW2 C1GALT1C1L C1QTNF9B C2CD4B CA11 CAB39L CABP5 CABP7 CACNA2D2 CACNA2D4 CACNG7 CADPS2 CALB2 CALCRL CAMK2N2 CAND2 CANX CAP2 CAPNS2 CAPZA2 CARHSP1 CASP5 CASQ2 CAV3 CBR3 CCDC74B CCNL2 CCNYL1 CCT6B CD151 CD200R1L CD209 CDC42BPB CDC50B CDH1 CDH2 CDK11B CDK15 CDK2AP2 CDK6 CDKN2B CDNF CDRT15L2 CDS2 CEACAM4 CELF2 CEPT1 CERS3 CERS6 CETN2 CHD2 CHI3L2 CHIC2 CHML CHMP1B CHP2 CHPF2 CHRFAM7A CHRM4 CHRNA10 CHRNA5 CHRNB2 CHSY3 CHUK CIB3 CILK1 CKS2 CLASP2 CLCA4 CLCNKB CLDN8 CLEC4C CLTB CLTCL1 CLVS2 CNBP CNNM4 CNOT6L CNOT8 COL4A6 COPG2 COPZ2 COQ10B CORO2B COX6A2 COX7B2 COXFA4L2 CPEB4 CPLX2 CPLX4 CRABP2 CREBBP CRISP3 CRKL CRY2 CRYBB3 CSAD CSGALNACT2 CSTB CSTF2T CTNNB1 CTPS2 CTXN3 CUL4B CXCL6 CXCR2 CYFIP2 CYP11B2 CYP26C1 CYP4Z1 CYRIB DAAM2 DCC DDI2 DDR2 DDTL DDX17 DDX21 DDX39B DDX3Y DDX43 DDX60L DEFB131B DEGS2 DENND5B DENND6B DERL3 DGKH DGKZ DHFR2 DHRS4L2 DIRAS2 DLX6 DMWD DMXL2 DNAH17 DNAH7 DNAJC5B DNASE1L2 DOC2B DOCK4 DPP4 DPP9 DPY19L2 DRD5 DSCAML1 DST DTNB DTX4 DUOX2 DUSP21 DYNC1I2 DYNC1LI2 DYNLL2 DYNLRB2 DYNLT3 DYRK1B DYRK3 DYSF E2F5 EAF2 EDDM3B EEF1A2 EEIG2 EFHD2 EFNB2 EFR3B EIF1B EIF4E1B ELANE ELAPOR2 ELMO2 ELOVL1 ELOVL5 EML6 EMX2 ENC1 ENOX2 ENTPD7 EOLA2 EPC2 ERC2 ERLIN2 ERO1B ESRP2 ESRRG ETNPPL ETS2 EVI5L EXOC6B EZH2 F11 FAHD2B FAM120C FAM133B FAM168B FAM209B FAM24B FAM47B FAM50B FAM76B FAM78B FAM9C FAR2 FARP2 FAT3 FBP2 FBXL20 FBXO17 FBXO25 FBXW10B FCGR3B FCN2 FEM1C FES FEZF2 FHIP2B FKBP9 FLVCR2 FN3KRP FNDC3B FOLH1 FOXR2 FRAT2 FRMD5 FRYL FSCN2 FSD1L FSTL5 FUCA2 FURIN FUT2 FZD6 G3BP2 GABPB2 GAD2 GALNT1 GALNT10 GALNT6 GALR3 GAPDHS GATA3 GCA GCOM1 GDF11 GDI2 GFOD2 GFPT2 GIT2 GLB1L GLB1L3 GLS2 GLUD2 GMFG GMPR2 GNA13 GNPDA2 GOLGA7B GOLPH3L GOLT1B GPAT4 GPC6 GPD1L GPR21 GPSM2 GPX2 GREB1L GREM2 GRHL2 GRID2 GRIK5 GRIN2B GRIP2 GRK3 GRM1 GRM3 GSK3B GSN GSPT2 GSTO2 GXYLT2 GYS2 H2AZ1 HACD2 HAND2 HARS2 HCRTR2 HEATR5B HECW2 HEXB HEY2 HIGD1C HMGCLL1 HMGCS2 HMGN4 HNF4G HNRNPD HNRNPLL HNRNPR HOOK3 HOXA5 HOXA6 HOXA7 HPR HPRT1 HS6ST3 HSD17B13 HSD3B2 HSP90AB1 HSPA12B HTN3 HTR1D HTR1F HYCC2 IDH2 IDI2 IFFO2 IFIT3 IFT70B IGFL3 IL1RAPL2 IL36G IMPDH2 INSIG2 INTS6L IPO5 IPO8 ISL2 ITGB5 ITIH3 ITLN2 ITSN2 JAG2 JRKL KAT2B KATNAL1 KBTBD7 KCNB2 KCNH5 KCNJ10 KCNJ11 KCNK13 KCNK9 KCNS3 KCNT2 KCTD15 KCTD2 KCTD3 KDM5D KDM6A KHDRBS3 KIF13B KIF21B KIF3C KIF4B KLF7 KLHL13 KLHL2 L3MBTL2 LANCL2 LARGE2 LARP1B LCE3E LDB2 LDLRAD4 LEFTY2 LGI2 LGR6 LHFPL6 LHX1 LHX2 LHX4 LHX8 LIN28B LLGL2 LMAN2L LMBR1L LMNB2 LMO3 LMX1B LRBA LRIG3 LRP1B LRP6 LRRN3 LRRTM4 LTF LYPLA2 LYZL2 MAB21L2 MAGOHB MAGT1 MAN2A2 MANEAL MAOB MAP2K2 MAP3K13 MAP3K15 MAP3K3 MAPK3 MAPK8IP3 MAPKAPK3 MAPRE3 MAT2A MBOAT2 MDGA2 MED12L MED13L MEGF11 METTL2B MFN2 MGAM MGAT4B MICB MID2 MKNK2 MLLT3 MMD2 MMEL1 MOAP1 MOGAT2 MORF4L2 MPP2 MPP3 MPPED2 MPST MRFAP1L1 MSC MSI2 MSX2 MTHFD1L MTHFD2L MTNR1B MTSS2 MX2 MYO1B MYO1C MYO1D MYO1F MYO7B MZT2B NAA11 NAA16 NABP2 NAP1L4 NAPB NAT2 NAV3 NBPF3 NCK2 NCKAP1L NDEL1 NECAP2 NEK7 NELL2 NETO2 NHLH2 NIPAL1 NIPSNAP2 NIPSNAP3B NKAPL NKIRAS2 NLN NLRP7 NMT2 NOL4L NONO NOVA2 NPBWR2 NPR2 NPTX2 NR1H3 NR2C2 NR5A2 NRBP2 NSG2 NT5C NT5DC3 NTN3 NTNG2 NUCB2 NUMBL NXPH2 NXT2 OBP2B OCM2 OGDHL OSBP2 OSBPL11 OSBPL8 OTUD7B OXCT2 OXSR1 P2RY4 P4HA2 PACS2 PAFAH1B3 PAIP2B PAPSS2 PARVB PAX7 PCK2 PCMTD2 PCYT1B PDCL3 PDE1B PDE6H PDE7B PDE8B PDHA2 PDS5B PF4V1 PFN2 PGK2 PGLYRP4 PGM1 PGM2L1 PHKA2 PHKG2 PHOX2B PHTF2 PHYHIPL PI15 PIK3CD PILRB PIP4P1 PITPNB PKM PKNOX2 PLA2G2E PLAAT2 PLAGL2 PLCB3 PLCL2 PLPP5 PLPPR5 PMM2 PMPCB PNPLA7 POGLUT3 POM121C PPA2 PPIP5K2 PPM1B PPP1R14C PPP2CB PPP2R1B PPP3R2 PRELID3B PREX2 PRICKLE2 PRKAA2 PRKAB2 PRKAR1B PRKAR2B PRKCD PRKCH PRKCI PRMT8 PROKR2 PRPF40B PRPSAP2 PRRX2 PRSS41 PSEN2 PSKH2 PSMA8 PSMB10 PSMB5 PSMB6 PTGS2 PTPN1 PTPN11 PTPN14 PTPN4 PTPRE PUM2 PURB PXDNL PYCR2 RAB22A RAB26 RAB27B RAB33B RAB39B RABL2B RAD23B RALB RALGPS2 RALYL RANBP10 RANBP17 RAPGEF6 RASA3 RASD2 RASGRF2 RASL10B RASSF4 RBBP7 RBM38 RBPMS2 RCAN3 RCBTB2 RDH12 REEP6 REG1B RFX3 RGS19 RGS7 RHBDF2 RHBDL3 RHD RHEBL1 RHOBTB2 RHOT2 RIMKLB RING1 RIT2 RLN2 RMND5B RNASE3 RNF113B RNF121 RNF144B RNF20 RNF38 ROCK2 ROPN1B ROR2 RPEL1 RPL10L RPL22L1 RPL26L1 RPL3 RPL39L RPRD1B RPRML RPS27L RPS6KA5 RPS6KB2 RRAGB RRAGD RRM2B RTP2 RUNDC3B SAFB2 SALL3 SAMD4B SAMD9L SAP30L SAR1B SATB2 SBF2 SCAMP5 SCD5 SCGB1C2 SCGB2A2 SCX SDCBP2 SDF2L1 SDK2 SDSL SEC11C SEC14L5 SEC23B SEC24B SEC24D SEC61A2 SEMA3F SEMA5B SEMG2 SEPHS2 SEPTIN3 SERP2 SETSIP SFMBT2 SFRP5 SFT2D2 SFTPA2 SGMS2 SGSM2 SGTB SH3BGRL2 SH3GLB2 SHMT2 SHOX2 SIAH2 SIDT2 SIGLEC11 SIPA1L2 SIX6 SLC11A2 SLC16A1 SLC16A3 SLC18A2 SLC1A5 SLC20A2 SLC22A1 SLC22A12 SLC22A5 SLC23A2 SLC24A4 SLC25A13 SLC25A14 SLC25A15 SLC25A18 SLC25A28 SLC25A36 SLC25A52 SLC27A1 SLC27A2 SLC28A2 SLC2A7 SLC35D2 SLC35E2B SLC37A2 SLC41A2 SLC43A2 SLC52A2 SLC5A8 SLC6A17 SLC6A19 SLC6A3 SLC7A7 SLC9A4 SLC9B2 SLFN12L SMARCA1 SMARCA4 SMARCC2 SMOC2 SMURF2 SNAP25 SNCB SNRPA SNRPB SNX1 SNX12 SORCS3 SOS2 SOX1 SOX14 SOX6 SP9 SPAG11B SPOCK3 SPOPL SPRED2 SPRR1B SPRR2B SPRY2 SPTAN1 SPTLC3 SRGAP2C SRSF9 SSTR4 ST7L ST8SIA4 STAG2 STAM2 STAMBPL1 STAT5B STEAP1B STEAP3 STK3 STOML3 STRIP2 STX10 STX12 STXBP2 STXBP5L SULF2 SUV39H2 SYK SYNGR3 SYP SYT4 TACR3 TAF1L TAF9B TANC2 TAOK3 TAS2R40 TBC1D22B TBC1D8B TBPL2 TBX18 TBX3 TBX5 TCAF2 TGFB3 TGIF2LY THRB TIAL1 TIMM17B TIMM23B TIPE2 TLK2 TLN2 TLR6 TMED1 TMED3 TMED4 TMEM120B TMEM184B TMEM185B TMEM39B TMEM50B TMEM63B TMEM9B TMT1B TNKS2 TNPO2 TOB2 TOM1L2 TOMM40L TOP1MT TOP2B TOR1B TP73 TPST2 TPTE2 TRA2B TRABD2B TRAPPC3L TRAPPC6B TRIB2 TRIM3 TRIM63 TRIM9 TRPC5 TRPM3 TRPM7 TRPV6 TSPAN31 TSPAN4 TSPAN7 TSSK2 TTC21B TUBG2 TWF2 TYW1B UAP1L1 UBALD2 UBE2B UBTD2 UCHL3 UCK2 UGGT2 UGT3A2 UHRF2 ULK2 UNC119B UNC13B UNC45B UPP2 UQCRHL USP12 USP13 USP15 USP20 USP32 USP44 USP9Y UTP14C VANGL2 VAPB VASH2 VAV3 VPS26B VPS4B WASHC2C WDFY2 WDR5B WFIKKN2 WIPI2 WNT10B WNT2B WNT3A WNT5B WNT7B WNT8B WNT9B XCL2 YBX3 YIPF7 YY2 ZBED11 ZC3H12C ZCCHC12 ZDHHC7 ZFAND6 ZFHX4 ZFP69B ZMIZ2 ZNF143 ZNF146 ZNF175 ZNF181 ZNF24 ZNF280B ZNF300 ZNF324B ZNF385D ZNF419 ZNF423 ZNF503 ZNF552 ZNF562 ZYG11B
Column: NIHMS1737332-supplement-2.xlsx-Table_S1-Unnamed_7
Caption: included as a control. This “paired guide RNAs for paralog GI mapping (pgPEN)” library (**Table S1**)

Genes (1028): AADACL2 AADACL4 ABCC3 ABCC9 ABCD2 ABCG4 ABHD5 ABI2 ABL2 ABTB3 ACACB ACSL4 ACTG2 ACTL6B ACTL7B ACTRT2 ACVR2B ACVRL1 ADAMTS18 ADAMTS6 ADAP2 ADARB2 ADCY6 ADIPOR2 ADSS1 AGPAT4 AGR3 AIF1L AK4 AKIRIN2 AKR7A3 ALAS2 ALDH1L2 ALG10B ALG1L2 ALOX15 AMELY AMMECR1L AMPD3 ANGPT2 ANGPTL2 ANKRD18B ANO2 ANO4 ANXA2 AOC3 AP1G2 AP1M2 AP2A2 AP2B1 AP3B2 AP3M2 AP3S2 APH1B AQP12B ARFGAP3 ARFGEF2 ARFIP2 ARG2 ARHGAP26 ARHGAP5 ARHGEF7 ARID1B ARL8B ARNT2 ARPC1B ARPC5L ASAP2 ASB15 ASF1B ASIC2 ATF7 ATG4B ATP13A5 ATP2C2 ATP5MGL ATP6V0D2 ATP6V1B2 ATP6V1C2 ATP6V1E2 ATP8A2 ATP8B4 ATP9B ATRNL1 ATXN3L B4GALT1 B4GALT5 BARHL1 BCAT1 BCL11A BECN1 BEST2 BEX1 BHMT BICD1 BIRC2 BMP2 BMP8A BOD1 BRD2 BRSK1 BTBD2 BTBD3 BTF3 BTG1 BTN2A1 BTNL3 BZW1 C1GALT1C1 C1QTNF9 C2CD4A CA10 CAB39 CABP2 CACNA2D1 CACNA2D3 CACNG5 CADPS CALB1 CALCR CALN1 CAMK2N1 CAND1 CAP1 CAPNS1 CAPZA1 CASP4 CASQ1 CAV1 CBR1 CCDC74A CCNL1 CCNY CCT6A CD200R1 CDC42BPA CDC50A CDH3 CDH4 CDK11A CDK14 CDK2AP1 CDK4 CDKN2A CDRT15 CDS1 CEACAM3 CELF1 CERS2 CERS5 CETN1 CHD1 CHI3L1 CHIC1 CHM CHMP1A CHP1 CHPF CHPT1 CHRM2 CHRNA7 CHRNA9 CHRNB3 CHRNB4 CHSY1 CIB2 CKS1B CLASP1 CLCA1 CLCNKA CLDN17 CLEC4M CLEC6A CLGN CLTA CLTC CLVS1 CNNM2 CNOT6 CNOT7 COL4A2 COPG1 COPZ1 COQ10A CORO2A COX6A1 COX7B COXFA4 CPEB3 CPLX1 CPLX3 CRABP1 CRISP2 CRK CRP CRY1 CRYBB2 CSDC2 CSGALNACT1 CSTA CSTF2 CTPS1 CTXN2 CUL4A CXCL5 CXCR1 CYFIP1 CYP11B1 CYP26B1 CYP4X1 CYRIA DAAM1 DDI1 DDR1 DDT DDX39A DDX3X DDX5 DDX50 DDX53 DDX60 DEFB131A DEGS1 DENND5A DENND6A DERL2 DGKD DGKI DHFR DHRS4 DIRAS1 DLX1 DMXL1 DNAH11 DNAH3 DNAJC5 DNASE1 DOC2A DOCK3 DPP8 DPY19L1 DRD1 DSCAM DTNA DTX1 DUOX1 DUSP18 DYNC1I1 DYNC1LI1 DYNLL1 DYNLRB1 DYNLT1 DYRK1A DYRK2 E2F4 EAF1 EDDM3A EEF1A1 EEIG1 EFHD1 EFNB1 EFR3A EIF1 EIF4E ELAPOR1 ELMO1 ELOVL2 ELOVL7 EML5 EMX1 ENOX1 ENSA ENTPD4 EOLA1 EP300 EPC1 ERC1 ERLIN1 ERO1A ESRP1 ESRRA ETS1 EVI5 EXOC6 EZH1 FAHD2A FAM120A FAM133A FAM168A FAM209A FAM24A FAM47A FAM50A FAM76A FAM78A FAM9B FAP FAR1 FARP1 FAT1 FBP1 FBXL2 FBXO27 FBXO32 FBXW10 FBXW11 FCGR1A FCGR3A FCN1 FEM1A FER FEZF1 FHIP2A FKBP10 FLVCR1 FN3K FNDC3A FOXR1 FRAT1 FRMD3 FRY FSCN1 FSD1 FSTL4 FUCA1 FUT1 FZD3 G3BP1 GABPB1 GAD1 GADL1 GALNT13 GALNT3 GALNTL6 GALR2 GAPDH GATA2 GDI1 GFOD1 GFPT1 GIT1 GLB1 GLB1L2 GLS GLUD1 GMFB GMPR GNA12 GNPDA1 GOLGA7 GOLPH3 GOLT1A GPAT3 GPC4 GPD1 GPR52 GPSM1 GPX1 GREB1 GREM1 GRHL1 GRID1 GRIK4 GRIN2A GRIP1 GRK2 GRM2 GRM5 GSK3A GSPT1 GSTO1 GXYLT1 GYS1 H2AZ2 HACD1 HAND1 HARS1 HCRTR1 HEATR5A HECW1 HEXA HEY1 HIGD1A HMGCL HMGCS1 HMGN2 HNF4A HNRNPAB HNRNPL HOOK1 HOXB5 HOXB6 HOXB7 HP HS6ST1 HSD17B11 HSD3B1 HSP90AA1 HSPA12A HTN1 HTR1B HTR1E HYCC1 IDH1 IDI1 IFFO1 IFIT2 IFT70A IGFL2 IKBKB IL1RAPL1 IL36A IMPDH1 INSIG1 INTS6 IPO7 IREB2 ISL1 ITGB3 ITIH1 ITLN1 ITSN1 JAG1 JUP KAT2A KATNA1 KBTBD6 KCNB1 KCNH1 KCNJ15 KCNJ8 KCNK12 KCNK3 KCNS2 KCNT1 KCTD1 KCTD20 KCTD5 KDM5C KHDRBS2 KIF13A KIF21A KIF3B KIF4A KLF6 KLHL25 KLHL3 KLHL9 KLKB1 LANCL1 LARGE1 LARP1 LCE3D LDB1 LEFTY1 LGI1 LGR5 LHFPL1 LHX3 LHX5 LHX6 LHX9 LIN28A LLGL1 LMAN2 LMBR1 LMNB1 LMO1 LMX1A LRIG2 LRP1 LRP5 LRRN1 LRRTM3 LYPLA1 LYZL1 MAB21L1 MACF1 MAGOH MAK MAN2A1 MANEA MANF MAOA MAP2K1 MAP3K12 MAP3K2 MAP3K5 MAPK1 MAPKAPK2 MAPRE1 MAT1A MBOAT1 MBTD1 MDGA1 MED12 MED13 MEGF10 METTL2A MFN1 MGAT4A MICA MID1 MKNK1 MLLT1 MMD MME MOGAT1 MORF4L1 MPP7 MPPED1 MRFAP1 MSI1 MSTN MSX1 MTHFD1 MTHFD2 MTNR1A MTSS1 MX1 MYO1A MYO1E MYO1G MYO1H MYO7A MYOF MYZAP MZT2A NAA10 NAA15 NAALAD2 NABP1 NAP1L1 NAPA NAT1 NAV2 NBEA NBPF15 NCK1 NCKAP1 NDE1 NECAP1 NEK6 NELL1 NEO1 NET1 NETO1 NHLH1 NIPA2 NIPSNAP1 NIPSNAP3A NKAP NKIRAS1 NLRP2 NMT1 NOL4 NOVA1 NPR1 NPTX1 NR1H2 NR2C1 NR5A1 NRBP1 NSG1 NT5DC2 NT5M NTN1 NTNG1 NUCB1 NUMB NXPH1 NXT1 OBP2A OCM OGDH OSBP OSBPL10 OSBPL5 OTUD7A OXCT1 OXT P2RY2 P4HA1 PACS1 PAFAH1B2 PAIP2 PALS2 PAPSS1 PARVA PAX3 PCK1 PCMTD1 PCSK4 PCYT1A PDCL2 PDE1A PDE6G PDE7A PDE8A PDHA1 PDS5A PF4 PFN1 PGK1 PGLYRP3 PGM2 PGM5 PHIP PHKA1 PHKG1 PHOX2A PHTF1 PHYHIP PHYKPL PIK3CB PILRA PIP4P2 PITPNA PKLR PKNOX1 PLA2G2A PLAAT3 PLAG1 PLCB1 PLCL1 PLPP4 PLPPR1 PMEPA1 PMM1 PNMA1 PNPLA6 POGLUT2 POM121 PPA1 PPIP5K1 PPM1A PPP1R14B PPP2CA PPP2R1A PPP3R1 PRELID3A PREX1 PRICKLE1 PRKAA1 PRKAB1 PRKAR1A PRKAR2A PRKCE PRKCQ PRKCZ PRMT1 PROKR1 PRPF40A PRPSAP1 PRRX1 PRSS21 PRTFDC1 PRTN3 PSEN1 PSKH1 PSMA7 PSMB7 PSMB8 PSMB9 PSPC1 PTGS1 PTPN2 PTPN21 PTPN3 PTPN6 PTPRA PUM1 PURA PXDN PYCR1 PZP R3HDML RAB27A RAB31 RAB33A RAB37 RAB39A RABL2A RAD23A RAF1 RALA RALGPS1 RALY RANBP6 RANBP9 RAPGEF2 RASA2 RASD1 RASGRF1 RASL10A RASSF2 RBBP4 RBM24 RBPMS RCAN2 RCBTB1 RDH11 REEP5 REG1A RFX2 RGS17 RGS6 RHBDF1 RHBDL1 RHCE RHEB RHOBTB1 RHOT1 RIMKLA RIT1 RLN1 RMND5A RNASE2 RNF113A RNF144A RNF175 RNF2 RNF40 RNF44 ROCK1 ROPN1 ROR1 RPE RPL10 RPL22 RPL26 RPL39 RPL3L RPRD1A RPRM RPS27 RPS6KA4 RPS6KB1 RRAGA RRAGC RRM2 RTP1 RUNDC3A SAFB SALL1 SAMD4A SAMD9 SAP30 SAR1A SATB1 SBF1 SCAMP4 SCD SCGB1C1 SCGB2A1 SCIN SDCBP SDF2 SDK1 SDS SEC11A SEC14L1 SEC23A SEC24A SEC24C SEC61A1 SEMA3C SEMA5A SEMG1 SEPHS1 SEPTIN12 SERP1 SET SFMBT1 SFRP1 SFT2D1 SFTPA1 SGMS1 SGSM1 SGTA SH3BGRL SH3GLB1 SHKBP1 SHMT1 SHOX SI SIAH1 SIDT1 SIGLEC10 SIPA1L1 SIX3 SLC11A1 SLC16A7 SLC16A8 SLC18A1 SLC1A4 SLC20A1 SLC22A11 SLC22A2 SLC22A4 SLC23A1 SLC24A3 SLC25A12 SLC25A2 SLC25A22 SLC25A30 SLC25A33 SLC25A37 SLC25A51 SLC27A4 SLC27A6 SLC28A1 SLC2A5 SLC35D1 SLC37A1 SLC41A1 SLC43A1 SLC52A1 SLC5A12 SLC6A15 SLC6A18 SLC6A2 SLC7A6 SLC9A2 SLC9B1 SLFN12 SMARCA2 SMARCA5 SMARCC1 SMOC1 SMURF1 SNAP23 SNCA SNRPB2 SNRPN SNX2 SNX3 SORCS1 SOS1 SOX2 SOX21 SOX5 SP8 SPAG11A SPAG9 SPOCK1 SPOP SPRED1 SPRR1A SPRR2A SPRY1 SPTA1 SPTLC2 SRGAP2B SRI SRSF1 SSTR1 ST7 ST8SIA2 STAG1 STAM STAMBP STAT5A STEAP1 STEAP2 STK39 STK4 STOM STRIP1 STX6 STX7 STXBP1 STXBP5 SULF1 SUV39H1 SYNCRIP SYNGR1 SYNPR SYT11 TACR1 TAF1 TAF9 TANC1 TAOK1 TAS2R39 TBC1D22A TBC1D8 TBP TBX15 TBX2 TBX4 TCAF1 TCF15 TCF21 TF TGFB2 TGIF2LX THOP1 THRA TIA1 TIGD2 TIMM17A TIMM23 TIPE1 TLK1 TLN1 TLR1 TMED5 TMED7 TMED9 TMEM120A TMEM184A TMEM185A TMEM39A TMEM50A TMEM63A TMEM9 TMT1A TNKS TNPO1 TOB1 TOM1 TOMM40 TOP1 TOP2A TOR1A TP63 TPST1 TPTE TRA2A TRABD2A TRAPPC3 TRAPPC6A TRIB1 TRIM16 TRIM2 TRIM54 TRIM67 TRPC4 TRPM1 TRPM6 TRPV5 TSPAN11 TSPAN13 TSPAN6 TSPAN9 TSSK1B TST TTC21A TUBG1 TUSC3 TWF1 TYW1 UAP1 UBALD1 UBE2A UBTD1 UCHL1 UCK1 UGGT1 UGT3A1 UHRF1 ULK1 UNC119 UNC13A UNC45A UPP1 UQCRC1 UQCRH USP33 USP4 USP46 USP49 USP5 USP6 USP9X UTP14A UTY VANGL1 VAPA VASH1 VAV1 VIL1 VPS26A VPS4A WASHC2A WDFY1 WDR20 WDR5 WFIKKN1 WIPI1 WNT10A WNT2 WNT3 WNT5A WNT7A WNT8A WNT9A XCL1 XPO7 YBX1 YIPF5 YY1 ZAP70 ZBED8L ZC3H12B ZCCHC13 ZCCHC18 ZDHHC3 ZFAND5 ZFHX3 ZFP69 ZMIZ1 ZNF260 ZNF280A ZNF302 ZNF324 ZNF385B ZNF396 ZNF521 ZNF561 ZNF587B ZNF630 ZNF703 ZNF76 ZNF773 ZNF81 ZYG11A
Column: NIHMS1737332-supplement-2.xlsx-Table_S1-Unnamed_8
Caption: included as a control. This “paired guide RNAs for paralog GI mapping (pgPEN)” library (**Table S1**)

Paper: PMC8534300
